Gene lists read by software from the paper's tables and supplementary files (Rummagene). Names were converted to human gene symbols, whatever the organism studied; row order is not kept.

Genes (7): ATM, BRCA1, MEN1, MUTYH, NBN, RAD51D, TP53
Column: CGE-99-166-s003.docx-0-VARIANTS_IDENTIFIED_IN_SYNDROMIC_INDICATIONS_USING_EXTENDED_PANEL
Caption: MEN1 patients. One mutation in ATM was found in a patient with renal carcinoma (**Supplemental File 3**)  Supplemental File 3: Variants identified in others indications than hereditary breast and ovarian cancer syndrome and digestive indications  Click here for additional data file

Genes (7): ATM, BRCA1, BRCA2, CHEK2, MSH6, NBN, RAD51D
Column: CGE-99-166-s004.docx-0-DOUBLE_MUTATION_IDENTIFIED
Caption: EP sequencing identified four patients with pathogenic variants in two distinct genes (**Supplemental File 4**)  Supplemental File 4: Double mutations identified in our study  Click here for additional data file

Genes (17): ATM, BAP1, BRCA1, BRCA2, BRIP1, CHEK2, MSH6, MUTYH, NBN, PALB2, PMS2, PTEN, RAD51C, RAD51D, RET, TMEM127, TP53
Column: CGE-99-166-s001.docx-0-VARIANTS_IDENTIFIED_IN_HBOC_INDICATION_USING_EXTENDED_PANEL
Caption: hundred one class 4 and 5 variants were identified and confirmed in 195 cases (**Supplemental File 1**)  Supplemental File 1: Variants identified in hereditary breast and ovarian cancer syndrome indication  Click here for additional data file

Genes (11): ATM, BMPR1A, BRCA2, MLH1, MSH2, MSH6, MUTYH, NBN, PALB2, SDHA, SMAD4
Column: CGE-99-166-s002.docx-0-VARIANTS_IDENTIFIED_IN_DIGESTIVE_INDICATIONS_USING_EXTENDED_PANEL
Caption: in 63 cases (27.5%). Forty class 4 and 5 variants were found (Figure 3, **Supplemental File 2**)  Supplemental File 2: Variants identified in digestive indications  Click here for additional data file

Genes (6): EPCAM, MLH1, MSH2, MSH6, MUTYH, PMS2
Column: CGE-99-166-s002.docx-1-VARIANTS_IDENTIFIED_IN_DIGESTIVE_INDICATIONS_USING_ORIENTED_PANEL

Genes (20): APC, ATM, BAP1, BMPR1A, BRCA1, BRCA2, BRIP1, CDH1, CDKN2A, CHEK2, EPCAM, FLCN, MAX, MEN1, MLH1, MSH2, MSH6, MUTYH, NBN, NF2
Column: CGE-99-166.nxml--Diagnostic_genes_in_panel_V1
Caption: a limited number of genes directly involved in the familial pathology (oriented panel, Table **2**)  Oriented panelsFHFLCNMETSDHBVHLMITF

Genes (18): PALB2, PMS2, POLD1, POLE, PTEN, RAD51C, RAD51D, RET, SDHA, SDHAF2, SDHB, SDHC, SDHD, SMAD4, STK11, TMEM127, TP53, VHL
Column: CGE-99-166.nxml--Unnamed_2
Caption: a limited number of genes directly involved in the familial pathology (oriented panel, Table **2**)  Oriented panelsFHFLCNMETSDHBVHLMITF

Genes (8): AIP, CASR, CDC73, CDK4, FH, MET, MITF, NF1
Column: CGE-99-166.nxml--Unnamed_4
Caption: a limited number of genes directly involved in the familial pathology (oriented panel, Table **2**)  Oriented panelsFHFLCNMETSDHBVHLMITF

Genes (14): BRCA1, BRCA2, BRIP1, CDH1, EPCAM, MLH1, MSH2, MSH6, PALB2, PMS2, PTEN, RAD51C, RAD51D, TP53
Column: CGE-99-166.nxml--HBOC_panel
Caption: a limited number of genes directly involved in the familial pathology (oriented panel, Table **2**)  Oriented panelsFHFLCNMETSDHBVHLMITF

Genes (9): APC, EPCAM, MLH1, MSH2, MSH6, MUTYH, PMS2, POLD1, POLE
Column: CGE-99-166.nxml--Colorectal_panel
Caption: a limited number of genes directly involved in the familial pathology (oriented panel, Table **2**)  Oriented panelsFHFLCNMETSDHBVHLMITF

Genes (8): MAX, RET, SDHA, SDHAF2, SDHC, SDHD, TMEM127, VHL
Column: CGE-99-166.nxml--PGL_PHC_panel
Caption: a limited number of genes directly involved in the familial pathology (oriented panel, Table **2**)  Oriented panelsFHFLCNMETSDHBVHLMITF

Genes (6): FH, FLCN, MET, MITF, SDHB, VHL
Column: CGE-99-166.nxml--Renal_panel
Caption: a limited number of genes directly involved in the familial pathology (oriented panel, Table **2**)  Oriented panelsFHFLCNMETSDHBVHLMITF

Paper: PMC7821123
